Paper: PMC5772486
Gene lists read by software from the paper's tables and supplementary files (Rummagene). Names were converted to human gene symbols, whatever the organism studied; row order is not kept.

Column: 41598_2018_Article_19310.nxml--Primers
Caption: monocyte cells (National Institutes of Biomedical Innovation, Health and Nutrition, Japan) were cultured using RPMI-1**6**  PCR primers sequences (5′ to 3′)GAPDHIL-1BIL-6IL-10IL-18TNF-αPTK9BMPR1ATMEM9B
Genes (7): BMPR1A, GAPDH, IL18, IL10, TMEM9B, TWF1, IL6
